Gene lists read by software from the paper's tables and supplementary files (Rummagene). Names were converted to human gene symbols, whatever the organism studied; row order is not kept.

Genes (9): SDHA, HMOX1, ISG15, TNF, IL1A, CCL2, MMP9, IL7R, SAA1
Column: 41598_2021_4137_MOESM2_ESM.docx-0-Target
Caption: performed on TW derived cells from 16 Thoroughbred racehorses prior to (T0) and approximately **2**  Supplementary Information 2

Genes (8): PSMB9, TAPBPL, PSMB10, PSME2, PSME1, HLA-DMA, PSMB8, HLA-DMB
Column: 41598_2021_Article_4137.nxml--Antigen_presentation_genes_and_proteins
Caption: Many of the recently described panel of 90 highly conserved mammalian type **1**  Core IFN stimulated genes and proteins differentially expressed during trainingHLA-DMAHLA-DMBPSMB8PSMB9PSMB10PSME1PSME2TAPBPLDRA, DRA

Genes (705): PGK1, HADH, NPM1, ITPR3, B4GALT1, HSD17B10, SERPINA3, LRP1, SDHA, TFRC, MYDGF, CYP2A13, ANXA11, FGA, CFP, GPRC5C, RAB11FIP1, RAB10, CYBB, RUVBL2, KRT1, CKB, RAD23B, CAST, MANSC1, P4HB, YWHAQ, AFM, S100A9, RPL7A, ATP6V1E1, FLNA, LCP1, SCIN, TTR, CORO1B, SLC44A4, DDOST, TPM3, EIF4A1, SERPINC1, ALDH3B1, ANXA7, IGF2R, PFN1, NMRAL1, JCHAIN, KRT17, CMPK1, CCT4, CTSS, MDH1, RPS10, VCL, VIM, C2, VDAC3, LCN1, AK3, ERAP2, HSPH1, EEF2, TAGLN2, SFN, RBM8A, MANF, EIF4B, C4BPA, GC, UQCRC1, FCGBP, RALA, ABHD14B, GALNT6, CLINT1, DPYD, ERP44, RPL35, SPTBN1, TCN2, ST6GALNAC6, SIGLEC1, HMGB2, LDHA, UQCRC2, ATP5MK, RPSA, HNRNPF, AZGP1, DSP, CFL1, DPP4, CS, LAP3, PPT1, RPL13A, ZFP37, PDIA6, PDLIM1, SLPI, SERPINA5, BCAP31, NME1, PLS1, GNAI2, LGALS1, ARL3, PLOD3, LMNB1, CD163, PROM1, C5, PON3, HBE1, MARCKSL1, EIF2S1, GLRX, CDA, CD14, PSMB9, FBP2, STIP1, ANXA4, DNASE1, TUBA1A, CNPY2, APCS, HSPA5, SCGB3A2, TSKU, PSME1, FLII, CAPNS1, HSP90AB1, RSPH9, KTN1, ERAP1, ADGRE1, HADHA, HNRNPM, FAM3C, SERPING1, GSTA1, OCIAD2, CACNA2D1, HK3, SET, REEP5, PGAM1, DPYSL2, NHERF1, MUC1, WASF2, SOD1, RIBC2, LPO, LDHB, GSTM1, ALPL, CA6, PLS3, THY1, ICAM3, C4A, ACTN4, ARHGDIA, CEACAM1, PAK2, MLF1, TMC5, PIP, TLN1, ATP1A1, BLVRB, GLOD4, ACAT2, CAT, NACA, FBP1, HRG, EEF1G, TMED9, HSP90B1, NEDD8, CCT3, PTGR1, SDCBP, PSMB1, ALDH2, IFT38, ITIH1, HNRNPA1, GPD1, GLG1, RPL4, KCTD16, HSPB1, RARS1, C9, CYB5A, RPL6, ARHGDIB, SPARC, HMOX1, CD46, NPEPPS, CANX, CLTC, ALB, CD55, ITGAM, IDH1, HIRA, RPL15, CORO1A, ALDH7A1, PSMA6, RPS2, FLNB, AHNAK, KRT14, ACTN1, HPX, TFPI2, GNB1, AGR3, LCN15, ATP5PO, LASP1, TMX1, TCN1, CCDC191, PLTP, PSMC4, UBA1, GPI, ARF4, AKR7A3, FUBP1, GOT2, FAH, HEXB, MTCH2, ARSA, MACROH2A1, RPS16, HPRT1, BPIFB4, CORO7, RPS7, EWSR1, TPD52, NUCB2, VDAC2, CLEC3B, CAPS, KRT4, EIF5A2, C1QB, CTSV, TPI1, FASN, ACTR2, PRDX5, FKBP1A, PSMA2, ATP5F1B, ARPC3, EFEMP2, ACAT1, QSOX1, ENO1, PPP2R1A, DPP7, RPS24, SQOR, ANXA3, TLR2, GSTO1, VASP, ST13, CANT1, PTPRC, PIGR, PEBP1, SCRN2, PSMA5, PPEF1, HDGF, NUCB1, HP, ESYT1, APOH, SERPINB10, WDR54, NRXN2, NUCLEOLIN, RPS20, C6, RBP4, ARPC2, CD36, PNP, CTSH, PAM, MNDA, FH, PHF3, COX4I1, FAM3B, ANXA6, GAPDH, PHB2, HSD17B11, GOT1, HNRNPAB, GSTP1, STOM, TMSB4X, SOD2, SELENBP1, ASAH1, C7, RPS14, RAB14, CAPZA1, EPCAM, SCGB1A1, VNN2, IST1, PDCD6IP, SPATA18, PSMB10, F2, ALDH1A1, SLC26A3, CCT5, CCT6A, ECM1, S100A13, FETUB, TMED10, THOP1, RAB11B, SFTPD, SFTPA1, S100A4, CHST4, RPS4X, TALDO1, TXNDC17, MTHFD1, MYH14, FGG, FAM3D, TKT, GRN, RPL18, ACO2, YWHAB, CIB1, AARS1, PLBD1, IGFBP6, PDIA4, ACTB, EML1, RAN, RPS25, RAB1A, OLR1, CES1, APOA1, HSPA8, KLC2, IFIT3, ACSF2, CST6, H1-2, PGLS, TF, FABP5, RPLP2, NUDC, RETN, LMAN2, EFHD2, TMPO, LMNA, LSP1, LMNB2, ATIC, TUBB, CARHSP1, RPS5, EGF, H2BC21, PSMB8, SEPTIN2, HK1, ENPP3, KPNB1, PSMD2, CNP, CD44, PRCP, MS4A8, ANXA2, PAFAH1B2, CD109, AGT, CA1, MSN, SORT1, CAP1, HNRNPK, TPM4, LGMN, HSPD1, SELL, PRPS2, PSMA8, HCFC2, ARPC4, MCU, PHB1, TSPAN1, MFAP4, IMMT, SLC1A5, YWHAG, A1BG, GDI2, PICALM, AQP5, WDR1, EEF1D, ANXA1, ATP6AP2, PRDX1, HNRNPDL, PRDX2, ARPC5L, ACTR3, CAPZA2, MGST3, S100A10, MINPP1, PKM, FTH1, UBE2D4, WFDC2, ATP6V1B2, RRBP1, KRT77, GLB1, PRSS2, NPC2, ATP6V1A, FIS1, SERPINB1, C1QC, TMC4, GBP5, UQCRH, KRT6C, ECHS1, ETHE1, GLO1, RAP1B, GDI1, CHIT1, TUBA1C, GRB2, SFPQ, RPL5, AK2, BPIFA2, EPHX1, GPNMB, PGLYRP1, RAC2, CFB, RPS3A, SEPHS1, NSFL1C, FMO3, CLCA1, GSR, C8G, CALR, JUP, MRC1, PLG, COPB1, RPL12, PLEC, PALB2, CHMP4B, PSMB4, PARK7, SH3BGRL, PLXNA2, DLD, SKP1, HCLS1, PCBP2, RPN2, ARPC5, RPS3, RPL30, BPIFB1, DBI, HSPE1, YWHAE, B2M, PGD, MARCKS, ATP5PD, PCP4L1, CTSB, CRISP2, LAMP1, NDUFA6, SCN2A, LTA4H, PEBP4, SERPIND1, SGSH, VCP, NUDT5, UGP2, STMN1, C1R, KIF5B, DCTN2, RAB5C, C3, CNDP2, TUBB4A, CYRIB, MUC5AC, MDH2, SDF4, NANS, RPL8, AHSG, DAG1, AP3M1, CETN2, EFNA1, EMB, ARSB, LTF, NAAA, RPS28, PDHX, STMND1, S100A8, CUTA, GLT8D2, PDCD5, LIPA, ACTR1A, REM1, GLIPR2, MPO, CAPZB, PPIA, GANAB, BPIFB3, MAP4, C1QA, OLA1, BASP1, CPM, DSC2, SH3BGRL3, PFN2, LGALS7, SMPD1, ATP5MG, WARS1, H3-3A, SNRPG, LCN2, PRKAR1A, ITGB2, HSPA1A, UQCRFS1, RPN1, HTRA1, SERPINB6, KNG1, ACTA1, VDAC1, AMY2A, CALM1, HSD11B1, CYP2F1, G6PD, ST3GAL1, HNRNPC, VAPB, SLC25A5, DES, RPS12, LYZ, LGALS3, DYNLRB2, UBE2N, A2M, BPIFB2, CAPG, PSMA1, CD74, DYNC1I2, SPTAN1, CAPN1, TMEM231, ANXA5, CCT2, TSN, SERPINF1, PRDX6, H2BC11, GPD2, STAT1, GNB2, IQGAP1, PRDX3, CTSZ, TPPP3, YWHAZ, S100A11, ACO1, FGB, HNRNPA3, IDH2, LRRFIP1, TPP1, SLC25A24, HLA-DMB, VAT1, OSTF1, CD68, MT-CO2, GOLM1, KRT7, EZR, NAP1L4, CP, PTBP1, RHOC, MAPRE1, ATP5F1D, KRT13, GSN, RUVBL1, VNN1, PON1, CLIC1, EEF1A1, SEC14L2, MYL1, MAN2B1, RNASE6, KRT16, S100P, SCFD1, AK1, SLC25A1, HEBP1, DNAJB6, TM7SF2, FTL, HNRNPA2B1, ATP6V1H, ATP5F1A, AHCY, UGGT1, MSLN, EFEMP1, SF3A1, PSMC3, PDIA3, ALAD, ALDOA, DYNLT1, ATP2A2, TACSTD2, RPS19, TMT1A, MYH9, SFTPB, PSAP, VMO1, RAB7A, PRSS8, CLU, EHD1, FN1, OXCT1, CD177, PSMA4
Column: 41598_2021_4137_MOESM3_ESM.xlsx-Total_Protein_list-Gene_Symbol
Caption: any alterations in immune function. Protein extraction was successfully performed on TW samples from 1**3**  Supplementary Information 3

Genes (221): SOD1, F2, UQCRC2, MYH14, KRT4, CD163, SPATA18, SELENBP1, HADH, VDAC2, TALDO1, A2M, RAB11B, HRG, CNDP2, GSN, TCN1, ATP5MG, NUCB1, FGG, GDI2, KRT17, RPS7, SLC25A5, S100P, DPYSL2, SEC14L3, MUC1, MPO, ATP1A1, HBE1, CORO1A, SERPING1, TMSB4X, TTR, SOD2, ACTR3, CP, QSOX1, CD36, ALDH3B1, CFL1, FLNA, GOT1, C4BPA, RAB10, LGALS3, PDCD6IP, RPN1, SFPQ, BPIFB1, CD44, PLBD1, PSMA8, SEC14L2, ALB, RPS12, ATP5F1A, KRT14, ST13, BPIFA2, PARK7, THOP1, PON3, HSPA5, PAM, CD68, SCGB3A2, FABP5, CA6, ACTN1, FBP1, ERAP1, LDHB, CHIT1, CAST, ATP5F1B, LCP1, TPM4, HNRNPA2B1, PSMA1, ALAD, GSTM1, THY1, WDR1, SFTPA1, PHB2, DDOST, PGK1, HK1, ASAH1, RALA, RPL12, AGR3, SIGLEC1, CD46, LGALS1, PIP, HSP90B1, HSPE1, CLIC1, CTSH, C2, FGB, LCN2, ATP5PD, PPP2R1A, CRISP2, TF, CHST4, ARHGDIB, S100A13, SFTPD, HP, AHNAK, ACAT1, TPP1, GNAI2, VDAC3, S100A9, IDH1, TPM3, GPNMB, HSD11B1, SLC26A3, HNRNPK, ACTB, HNRNPA1, FAM3B, ATP5PO, CYP2A13, SFTPB, KRT1, CAPS, P4HB, DYNLRB2, ATP5F1D, PLG, HTRA1, PPIB, HPRT1, CFB, ZFP37, GSTA1, FGA, PLS3, AMY2A, CLTC, DSP, HNRNPC, CANX, CKB, TCN2, SCIN, RRBP1, VMO1, S100A4, MSN, CETN2, CD177, AKR7A3, HNRNPD, GDI1, PKM, PSMA5, HK3, AK2, HPX, ARHGDIA, NAAA, ATP6V1B2, VIM, CES1, NME1, HMOX1, KRT7, PHB1, PSMC4, EEF1D, DBI, SDCBP, HCFC2, MLF1, PGLS, AKR1A1, HSD17B11, KRT77, LMNA, ENO1, COX4I1, SLC44A4, FTH1, IMMT, PRDX1, ACO2, DES, VDAC1, TFRC, MYH9, H1-2, EEF2, PDIA6, TXN, PSAP, CCT6A, C1R, SQOR, PLS1, HSPB1, CLU, CAT, AZGP1, HSPD1, RAC2, PRDX3, EEF1G, SCN2A, PLTP, APOA1, PLEC, KRT6C
Column: 41598_2021_4137_MOESM3_ESM.xlsx-Differnetially_Expressed-Gene_Symbol
Caption: any alterations in immune function. Protein extraction was successfully performed on TW samples from 1**3**  Supplementary Information 3

Genes (26): PHB1, SOD2, COX4I1, PRDX3, SFTPA1, FAM3B, MLF1, HBE1, SLC26A3, AMY2A, SFTPB, HADH, GSN, BPIFA2, CA6, C1R, SCN2A, HSPE1, VDAC3, TMSB4X, GDI1, PSMA5, AKR1A1, FGA, PIP, TFRC
Column: 41598_2021_4137_MOESM3_ESM.xlsx-Top_30_Diffrenetially_Expressed-Protein_Symbol
Caption: any alterations in immune function. Protein extraction was successfully performed on TW samples from 1**3**  Supplementary Information 3

Genes (7): TFRC, HMOX1, THOP1, RPL12, SLC26A3, ENO1, S100A9
Column: 41598_2021_4137_MOESM3_ESM.xlsx-Common_molecules-Unnamed_1
Caption: any alterations in immune function. Protein extraction was successfully performed on TW samples from 1**3**  Supplementary Information 3

Genes (1814): MCPH1, FRYL, CCDC85B, NUDT18, PIM3, LAMTOR4, MBD5, TENT4B, EEF1D, GBA1, PSMB10, SMOX, FCHSD2, BCS1L, NUBP2, CPA5, RFC1, RIPK3, ABHD17A, C1orf53, IZUMO2, UBB, BCAP31, HELLS, HDAC9, CCDC117, TMEM106B, IPCEF1, PIK3R1, TRMT1L, RPS5, FRG1, AGL, PSIP1, PEX11B, HINT2, GOLM2, ERBIN, CDC42EP2, TMEM219, MIOS, BLTP3A, PRP4K, WDR77, MND1, SHTN1, LNPEP, HMOX1, CLTA, RAB5IF, NCEH1, MRPS26, FKBP2, CYSTM1, AUP1, GMPPB, PTPRC, BRK1, ZBTB44, FAU, ZC3H15, NPC2, SNF8, CKAP2L, MRPS12, SNX21, CCNE2, RANBP2, ARFIP1, TASOR, GIPC1, EXOSC3, TFRC, CRELD2, TMED5, DPP9, RALGAPA1, COMTD1, XAF1, CEP83, TALDO1, KIF18A, ATP5F1B, RPL28, GPALPP1, KIF20B, ARL2, PRR5, DZIP3, ETFB, ODC1, RBL2, AIMP2, SNAP47, SF3B1, TFPT, SDCCAG8, MPHOSPH9, SMARCAD1, ATG4C, BRD10, BAZ1B, RPL37A, GIMAP7, PTGS2, METTL23, ADM, TSPO, BRMS1, TRIM24, UQCC2, PHC3, RACK1, CCDC77, NHLRC2, NDUFA13, CDC42EP3, COX14, NUP133, KCNAB3, TPRG1L, SELENOW, HMOX2, CIB1, GADD45A, CPED1, LEPROTL1, CNKSR3, ZFAND2A, CLPP, KCNH1, TREM1, PTPMT1, TMEM176B, CD2BP2, TP53RK, RNF19A, WBP4, OXR1, LAMTOR2, IPO4, KRAS, MKI67, HDAC3, AGPS, DMTF1, PSMC4, FNDC3A, VEPH1, ZC3H12C, ZFP36L1, CTDSPL2, MYOM1, SLC25A5, NUDT22, CSPG4, MANF, SMARCA2, SMDT1, ACER3, TFAM, SCAI, USF3, MAD2L2, RPRD2, GOLGA4, PLD1, PNISR, HSPA1A, TBK1, PPIG, TTC3, ATM, LST1, GPD2, SCLT1, UBE2J2, SPRY1, LSM7, NT5C, PYGM, WDR33, RPL18A, DNAJC30, RASA1, ZNF292, NCAPG2, IFI6, CIP2A, PLCL2, TNFRSF12A, UPP1, GFUS, ZMAT5, ADRA2A, HSPA6, RPLP0, RNF5, S100A13, COX7A2, MTX1, PTDSS1, HDHD3, SNAI1, LRRC40, SLC35E4, H2AJ, COX8A, ATAD2B, SHLD2, MT2A, QSER1, PRDX4, SHFL, ELP5, PARVB, UROD, HOOK3, FAM13B, CAPRIN2, ISG20, COX6B1, COA3, VAMP8, MTBP, SESTD1, ATP11C, MAMDC2, LAT2, RPS17, TSC22D3, REV3L, APC, GPSM2, KMT2A, PSENEN, CHPF, TBC1D12, MGST3, HCFC1R1, FAM161A, JOSD2, TEX28, ZNF277, TXNDC5, METTL22, TAOK1, TMEM101, SRXN1, TRIM35, PLAC9, RLIM, HSBP1, ZNF251, MPST, CLEC4F, COMMD4, RNF126, CIAPIN1, TMEM120A, FBL, ARFGEF1, NAXE, PLAU, ACTR2, POLR2D, PTRHD1, CDK15, SMUG1, ATP13A3, NUAK2, KRIT1, SAYSD1, BIRC3, WDR74, TTK, MTR, UBR2, IDH3B, AQP8, BSCL2, SGTB, USP33, CRYBG1, CCSER1, EBP, DUSP23, TRAPPC2L, SS18, PIBF1, CCL2, CLIP1, MX1, SMC6, ATP6V0D1, C2CD5, LAGE3, HECA, WDR76, CCL24, GRIN3B, GABPB2, HIPK2, UFL1, P2RX4, DMAC1, MGST2, TRIP11, NDUFAF3, PHLDA2, RPL35, STIL, CPAP, PTEN, CUL5, COX4I1, HAUS6, CREB3, MRPS24, ATPAF2, SP3, CCDC171, NASP, TAF10, GET3, WDR7, TMEM179B, ATAD5, POLR2E, LGALS1, IL1A, CHID1, ANKRD44, GREB1L, OMG, SLC29A1, JPT1, ATRAID, MARCHF2, DOHH, LCORL, GNLY, WDR45, ANKRD13C, PAPOLA, IER2, TMEM26, KDM5A, DNAJA4, BRAF, N4BP2, PPP2R5E, FUBP3, CISD3, GRK7, ZRANB3, HRAS, C18orf54, FAHD2A, CNOT6, CDCA2, YIPF1, UBA52, MIS18BP1, EEF1AKMT3, PIK3AP1, TMED9, UQCR10, ATRX, ZNF394, KAT2B, UGT1A1, GTF2A1, YKT6, NOTCH4, CWC22, SUPT4H1, MSRB1, PCOLCE2, VPS50, GAPDH, USP34, ZMYND11, SOCS1, ZCWPW2, HM13, DDX10, NAA38, AP2S1, ANKRD39, TMUB2, HYI, BLOC1S5, ATXN7L2, ZNF148, SBF2, MATR3, REX1BD, PGP, CCDC80, VWA5A, ALDH5A1, SLC26A11, TFF3, ARFRP1, RASL11A, BLVRB, BNC2, LRRCC1, FAM111B, UBL4A, DIS3, MRPL40, RC3H2, PLCL1, GLA, RENBP, CCDC91, PSMB8, GJA4, ESCO1, CYC1, TAPBPL, ASGR1, BOD1L1, FAM133B, MDH2, RNF25, TCF12, SPNS1, NBN, CMPK2, KLHL28, SH3BGRL, ACADS, IBA57, SETX, ADA, LSM4, YIF1A, MAPDA, AP4E1, COPS2, NXT1, CCDC167, SNRNP25, SLC39A7, CSNK1A1, RPL27A, RBX1, FAM89B, TIMM10B, FDPS, SLC22A3, ACTR1A, HINT1, PTBP3, OGFOD3, MORN4, SPTLC3, VEZF1, TEKTL1, RSBN1L, ENDOG, MYH3, DPAGT1, PDXK, NUDT1, PRPS2, KMT2C, ERGIC3, RPL8, MED12L, PDZD11, MRTO4, ACTA2, STAM2, SYNE1, TMEM129, GALE, ALMS1, CCAR1, HYPK, M1AP, PSEN2, FBXL15, ATP2B1, RAD9A, ZNF484, UQCRQ, MTF1, CD7, ZBED5, EEA1, FXYD4, DUSP10, SNRPD2, ZNF638, NIPBL, STARD6, EMC6, AKR1B1, POP5, SIVA1, DIAPH2, GSS, ZFHX3, LRRC58, ZBTB37, POU2F3, RBBP8, PET100, SIN3A, TUT4, OSGIN1, CPLANE1, YPEL2, SLC52A1, VPS13D, MATCAP1, RRP15, TIMM17A, MRPS18B, GADD45GIP1, RNPEP, NEK2, HLTF, PPIP5K2, COPS6, THAP3, KLKB1, AURKAIP1, CHI3L1, ASCC3, POLA1, KMT5B, RPS15, CST3, TNRC6B, NOB1, CDH6, DNAJB1, ULK2, R3HCC1L, CMTM7, ACOT8, RANGRF, ARPC5L, OGA, CCDC107, BAG3, UPF3B, NCBP2AS2, ZC3HC1, BCHE, OSER1, U2SURP, APBB3, PHF14, PAPOLG, OSBPL2, ADAMTS5, SYCP3, CEP95, CISH, TIMM50, SENP6, IPMK, YRDC, MALT1, TARBP2, RSF1, FADD, RPL13, RPS19, FGF7, TMED4, ARMC6, MPHOSPH10, SLK, ATP5MJ, NENF, SNRPB, PAFAH1B3, UBXN6, AREG, OGFRL1, CEP295, SLC5A6, DHPS, CAPG, FIBP, USP50, DBF4, S100A4, SMC1A, SRRD, CWC27, NKIRAS2, VPS13A, CSNK1G3, CHMP4A, GABARAP, NDUFB9, JAK2, SRPRB, IL4I1, MOB1B, NPAT, ACBD5, HNRNPA3, SYT12, ATP6V0B, HSDL2, MMS22L, CBR4, SLC3A2, RNF183, TMEM141, CEP162, SEPTIN7, FANCF, DDX39A, PCNX1, CHGB, RICTOR, PRDX1, DCLRE1C, BLTP1, NRP1, FAM149A, SHISA8, WDHD1, ISOC2, UHMK1, PSMC5, ANP32E, TRIM59, SENP7, KANSL1L, PSMD2, PSMB5, THOC2, PHF3, IKZF5, CNST, SMARCD2, DDX46, CIAO2B, NSRP1, RPL18, LAMB1, ZNF622, ZNF596, BRIP1, NEU1, IFI27, SOCS4, ZMYM1, MUL1, TMEM11, OAS1, IFI30, ABTB1, LAMTOR1, CPSF2, MRPL55, P4HA2, PQBP1, PRKD3, GBX1, TTF1, NR2C2AP, DKK1, TRIM21, FAM174C, SKIL, MRPL14, GPR34, GOLGB1, FAS, STARD5, NINJ1, MITF, MED13, UBE3A, DET1, ZNF593, WRN, EAF2, NDUFB8, LARP7, SIRT7, NSUN6, FRMPD4, CD52, MRPL11, PLEKHJ1, ITSN1, GNGT2, TSPAN33, CENPC, LCOR, CDA, PRMT1, SSNA1, SSR4, DGAT2, FBXO11, HMMR, TOR1B, SRPK2, RAE1, SMC5, RASSF7, ZNF260, SLAMF8, PAXX, FBXO5, BAZ2B, ENOX2, FAM111A, TG, PRR11, IMPACT, TNFSF10, THTPA, SRM, ITPA, TMEM147, NFE2, PCCB, CHMP6, CHD1, NDUFA2, LIN54, DDIT3, RC3H1, EIF3K, GPKOW, KIF5B, ASB9, NTHL1, ATP5MC2, TPI1, ATP8A1, ZFPL1, ZNF197, NDUFS3, CTNS, GHITM, MEA1, KLF6, MRPS18A, PPP4R2, BBS7, IFITM5, CKAP2, MBNL1, REC8, NDUFB7, THAP7, EXOSC5, RD3, CLEC12A, FNIP1, IKZF2, GFI1B, TOMM6, MYO9A, MRPL27, USP1, FPGS, SAA1, PALLD, BDP1, EHHADH, PPM1N, CDK5, NDUFS8, ARID4A, CCDC82, AKAP9, ATP5MC1, DCTPP1, DEPDC1, AGGF1, EGR3, TUSC2, KNL1, ECE2, SMAD6, SCO2, RPS15A, RAD50, DCTN3, ZPR1, DHX57, POLQ, UBL3, ERI3, ASXL2, ZCRB1, DPP7, NUFIP2, HNRNPR, ISG15, CD82, MTTP, CDK4, ABHD16A, LRG1, BAD, PEAK3, ADD3, ATAD2, RPS21, ZNF471, TRAPPC5, CCDC15, CUTA, GUK1, AACS, RPL36, SACS, SLC25A11, UBE2M, KRT34, SERPINH1, RSBN1, RPL13A, WDFY3, ANKIB1, KIF11, COMMD5, CCR7, POR, KLF10, BIRC6, MOB2, S100A9, ADPRS, EMG1, MS4A2, SLC10A6, DEDD2, ID3, ZNF658, TMEM134, DBT, RNMT, USP16, QKI, TEK, CD2AP, NEDD8, MAP3K8, RSAD2, ZNF624, BUD23, SLC25A36, PRPF40A, TINAGL1, TMEM258, RAD51AP1, RPL3, SREK1, TMEM42, SHISA5, SMARCB1, LYST, SLC35A2, ATG101, TMF1, SP4, ZNF605, MAPK13, EVI5, YES1, MRPL20, RBM26, KMT2E, C5orf24, ASPSCR1, PSMD13, HLA-DMA, MCRIP2, SNN, VPS13C, SKIC3, TCAIM, SPDL1, MRPS7, DGAT1, PPP1CA, RPSA, RABGAP1L, ROCK1, GNB1L, GPRC5D, DNLZ, AHSA1, SIRT6, NBEAL1, IFI44, SIGMAR1, SLC25A26, ITSN2, MVB12A, CD69, TMEM140, ZCCHC8, INPP4B, MRPL28, NUP58, WWC2, NUDT12, CYP27B1, MCM10, PLA2G4A, METTL1, VPS13B, BABAM2, CEP57, PLK4, PDCD6, HSD17B7, NKAP, UBL7, CUL4B, MTFP1, ERP29, NEMF, MRPS25, BLCAP, USP8, WDR5, PSMB2, CD320, CMYA5, CDPF1, LDB2, PSMD3, POLR2I, SLC25A29, C1orf122, SMURF2, FYTTD1, RPS13, UBL5, CENPK, SRBD1, PARP8, PKN2, UEVLD, APBA1, ITGA7, RPS3, CA12, RPL10, ZMYND19, TUBA4A, TYROBP, SNX17, RCE1, ATG4D, DHX58, CSNK1G1, UPF2, THAP4, SEC61G, NOP9, MED27, ZMYM2, PDS5B, ENO1, KBTBD7, LTN1, SGIP1, ALDH3A1, PEAK1, RPLP2, ARF5, COX7A1, APAF1, EIF5B, TXN2, DCLRE1B, GDPGP1, CCSER2, ADNP, LIN37, RPS6KA5, GSDME, IRF9, ORMDL3, NEB, CIDEB, TRIB3, GYG1, PEMT, RPL7A, BATF3, LATS2, SLC50A1, ZHX1, JSRP1, EGFR, RPL29, DCLRE1A, MPDU1, AAR2, UBA6, SAMM50, SRP14, MRPL2, NDUFS6, SOS1, ERF, ELOB, PIAS2, APRT, CD300H, ATR, ZNF771, POLR2G, WIPI2, DENND1B, RAB42, USP9X, RAPGEF6, CDKN1B, TRAPPC6A, IL6ST, CEBPZ, IKBIP, PYCR3, CZIB, FER, ZBTB38, FOSL1, GPR157, SUCLG1, TOP2A, TAX1BP1, ADGRA2, HSP90AB1, C1GALT1, SLC26A3, MAP3K7, NEK1, ZFP69, FAM168A, PHB2, NOP16, ROMO1, SETBP1, PHF20, SIGLEC15, TXNDC16, WHAMM, GPAT4, SLC2A5, CBX3, HMBS, ASPM, ZGRF1, LYZ, ARHGAP5, CD83, MPDZ, ZFC3H1, TESPA1, CCS, PPP1R14B, UXT, SH2D1B, AIFM2, RAB11FIP2, HDDC3, ELOF1, EIF3I, MICOS13, MIER1, PTPN11, ZNF584, KCNAB1, HSPB1, EMC3, SPSB2, NDUFB11, EXOC5, NOP2, NOL8, MRPS11, EIF4EBP1, MPG, TRIM33, DMXL1, ELOVL1, LPP, ERCC1, PPIB, SCAND1, HGH1, SMU1, PNN, ASNS, WBP1, MOSPD2, DOCK11, ZFYVE16, B4GALT7, TOP2B, WNK1, ZNF407, DNTTIP2, AMOTL1, VWA8, OASL, TET2, BUB1B, KLF2, RAD21, RPS2, KRT40, POP7, B4GALT6, TRMT112, CCDC43, OSBPL8, CDIPT, SARS1, FAM120B, DNPH1, VRK3, RPL10A, ECHS1, TMEM203, ITPR1, PIK3CA, RPS9, NRIP1, ZC3H14, EMC8, DNAJA1, UBE2S, DENND4C, SELENOH, EIF3L, CCT7, CITED4, KDM7A, TOR2A, COMT, GRHPR, ACOT7, SCGB1A1, SLAMF9, DCUN1D1, DMXL2, RTN2, AFAP1L2, TTC39C, FGD4, RBM25, ZNF891, EBI3, FIS1, TMBIM1, RO60, TAF2, UQCRC1, TSLIG3C, S100A6, CACNB2, ARIH1, BBX, SMC3, AMZ2, SDF4, MINDY2, PPP4R3B, SLPI, TMEM160, MED9, YTHDC1, MTMR8, PSMB4, PRKDC, ST8SIA4, MTREX, GM2A, CCRL2, SLC2A8, GGNBP2, C10orf143, HROB, GET4, COMMD7, GLRX5, SLF1, FBXL17, BLTP3B, TP53I3, DIAPH3, SUCLG2, NSD2, HSPA1L, STOML2, SDF2L1, NKTR, IPO7, ZNF445, RNASEK, JAGN1, ATG14, CHMP2A, DOP1A, CEP120, HES4, RPS16, PRKAR2B, STUB1, NDUFS2, HMGB2, PSMB7, ZC3H6, RCAN1, KMT5A, CHD9, PIK3CB, MCAT, BPTF, MMP9, ZCCHC7, AIM2, PLEKHA2, CNTRL, SBNO1, AVPI1, RUFY3, ARR3, SUZ12, IWS1, KAT8, FOXN3, CYFIP2, NOC4L, UBXN2B, IFI35, SLC49A3, CCDC186, APLF, TRMT61A, RHBDD3, NLE1, MORC3, CAMSAP2, MANEA, CLOCK, RPL27, FXR1, ZC3H13, PLIN3, ERCC6L, CHD6, CYB561D2, LATS1, GSTA4, NOTUM, LAYN, ARL4D, NEDD1, CCDC88A, FAIM, RAB6A, SYS1, VGF, SLX9, CENPX, NSDHL, POLE4, KIF16B, EDEM2, TIMM22, GMPPA, CLPX, NR3C2, NFAT5, FANCB, RABAC1, SERF2, USP39, THAP9, CHCHD5, RNF6, ZNF182, MYBL1, HSD17B14, ZBTB33, ZNF649, AP1S1, KIF2A, DENND2A, SVIL, AP3S2, POGZ, ATP6V1F, NLRC4, ARAP2, ABCB6, FABP7, FANCM, TFDP2, NIN, SAC3D1, AKAP5, GRWD1, POLR1C, PLXDC2, UROS, TMX2, BCL6B, BORCS6, MANBAL, NFKBIZ, ZDHHC16, MIEN1, PUM2, CLSPN, RPL37, TUBA1C, ZWILCH, RPUSD3, AKAP6, ORAI1, IDH3G, KNTC1, PHB1, UBC, DHDH, XPO1, DNPEP, MTF2, VDR, RNF181, U2AF1L4, PELI3, ATXN7, SPRED3, TRAFD1, RUFY2, PMVK, CCL5, TMEM18, NAP1L1, GAPT, KCNJ2, PTPN20, TAGAP, MRM1, TRPS1, POLR2H, PRADC1, PSMB9, CFLAR, NUDT16, GPR35, PRPF38B, ZNF518A, BCLAF1, ALKBH7, RAB3IL1, FRA10AC1, ZFR2, NR3C1, ARG2, ZNF793, MRPL41, QDPR, ESRRA, ANKRD12, PCNT, DEK, PHKG2, MTCH2, KPNA3, OR7D2, BICRAL, THRAP3, GALNT1, OPHN1, MRPL10, CLCC1, SCAF8, SOS2, TPRA1, THOP1, ASPA, SRPK1, ECHDC3, RAD18, SERTAD1, CDK19, CALD1, ITPR2, G6PC3, PBK, ARHGAP6, CCL14, CCL11, FRS2, CASP8AP2, APTX, TNF, CLTB, EIF6, SSR2, GARRE1, EXOC6, USP32, ATOSA, PSMG4, RPS20, ZNF432, MSMP, ERGIC2, RELT, TMEM40, POLR2C, ZBTB20, TASOR2, MRPL21, ID1, CCDC183, EXOC1, TBC1D20, SNAPIN, DPM3, HAX1, FKBP4, CCDC141, CIRSR, UBN2, UBASH3B, DTL, BAX, BRWD3, LINGO3, MGA, ADHFE1, MED29, COPRS, AZI2, TERF1, RPL26L1, DHRS1, PRUNE1, CERT1, CYP7A1, PRELID1, PDXP, KDM3A, DICER1, ZNF41, SCYL2, MRPS34, NME6, LRGUK, PGM2L1, AFTPH, MTDH, LSM2, ZNF853, SPRYD4, JMJD7, SYTL1, PSME2, DISC1, RPS10, PHPT1, RPS26, ZNF800, LYPLA2, PRDX5, NDUFA8, SYNCRIP, BRCA2, ZNHIT2, FLAD1, PREB, PMS1, EIF4EBP3, HDC, VIRMA, SCAPER, PRF1, UBR3, P2RY12, DEPP1, TPR, LIMA1, TUFM, ELF1, HLCS, TMED1, KPNA5, PAICS, EMCN, HERC4, HMGB1, PSMB1, PMAIP1, RIPK2, FMR1, NDUFS5, TMEM54, TREX1, MRE11, KIF14, SHMT2, ACAD11, SGO2, RPS11, DCK, GPBAR1, KYAT1, ATP11B, HMBOX1, ZBTB24, TRAPPC13, SPAG9, GALNT7, TIMM13, NSUN5, MAPKAPK3, KRCC1, NPM3, RPS29, POLR3H, SP100, CARD19, RRP9, CNDP1, PSMD9, GCNT7, POLK, TXNDC8, SNRK, SPART, VKORC1, TSEN54, MBNL2, SSUH2, ETFBKMT, SLTM, DRG1, TMEM238, R3HDM4, COX6A1, EEF1G, WHR1, PIN1, DCSTAMP, NAA10, ASL, CCNB3, TMEM208, EIF2B2, TIMP1, LSM11, RIC1, COX5A, GNG2, PPP3CA, POLH, PRMT5, DAD1, GEN1, SREK1IP1, ZDHHC24, WDR4, BARD1, DLGAP5, MCM9, CFAP97, PTGER4, RPS14, WASHC4, DDRGK1, SECISBP2L, TBC1D31, HSH2D, KRTCAP2, EPC1, ARID4B, RIF1, SLC25A46, F8, YIF1B, BRCC3, CDC42BPA, IMP3, ESF1, ECT2, PSME1, NME1, HELZ, GOPC, SNX12, ALDH18A1, CENPH, CCL17, NHEJ1, TRIM22, TOPBP1, MSH2, ALDOA, HTATSF1, TRIR, MRPL36, TDRD3, PUS3, PHIP, RSRC2, ESCO2, PPIF, TIMM10, AP5S1, MAP3K2, DENND4A, TRAPPC4, SPSB1, HCST, POU2F1, TMEM223, ECI1, MSH6, SMIM12, OBI1, SRFBP1, NDUFS7, CYBA, DNAJC24, DNAJC9, NHP2, SMC4, TIGIT, USP45, EXOSC4, GPATCH11, YIPF3, THNSL1, IL7R, POLR2L, MMP25, TSEN34, COX5B, OSBPL11, ZNF217, CPD, SNTA1, CEP152, TMEM150C, MRPS6, OXLD1, ZFAND2B, LSM10, NAB1, CYP2S1, RPS19BP1, KIF4A, TOB1, RBM23, CCDC18, LIN7B, SCNM1, TUBGCP5, MEF2C, SNU13, RPL11, CTSL, SLC66A2, SLC61A1, PDLIM5, KIF15, AKAP11, SESN3, ZFX, MRPL34, PROKR2, ZMYM4, ITCH, PPM1J, RETN, PDCD4, GPC4, RPS27, BLVRA, GAS2, PSMB6, CCDC125, KIF20A, LRRC17, ACAP2, BCLAF3, BCO2, MRPL24, VCAN, CDK9, PP2D1, KTN1, TBCB, MBOAT2, S100A11, LMAN2, VPS28, HARS1, MECR, BYSL, TGS1, PPP1R35, CENPE, NFE2L2, METTL13, SF3B5, RANBP3, HEMK1, NUCKS1, CAGE1, TSR3, FUT8, NUDT8, S100P, ETHE1, USE1, CD81, NICOL1, DHRS9, GPAA1, LRRFIP2, COA7, RSRC1, STK39, STYX, METTL8, TMEM176A, NSD3, PHF5A, GUCY1A1, DLG1, TMEM86A, RPS28, NTMT1, PBRM1, RRM2B, ZNF280D, VPS54, CRISPLD2, MEGF9, CENPF, SLC68A1, ZFP62, ZNF25, SLU7, NME3, LRRFIP1, CAB39, TPGS1, STAG1, B9D2, RECQL, USO1, COPE, AEBP2, USB1, COPS7A, SAT1, PYROXD1, REST, RPL36AL, RDX, CSF3R, GCC2, PRMT6, ATP5F1D, ALKBH4, LRP8, CCDC112, DCP2, SEC62, MMP19, NCAPG, TRADD, CEP128, MDFI, STAU2, RPL7L1, CCDC66, APPL1, SSB, POLR1H, AIP, PDLIM4, PSMF1, USP37, CEP290, IMP4, ETV7, EIF4A3, CCNT2, FTL, CWF19L2
Column: 41598_2021_4137_MOESM1_ESM.xlsx-Differentially_expressed-Gene_name
Caption: Whole-transcriptome profiling (RNAseq) was performed on TW derived cells from **1**  Supplementary Information 1

Genes (47): RUBCNL, TARM1, ARAP3, VSTM1, RIPOR2, FAM43A, DGAT2, HHIPL2, BATF2, RGS2, CRISPLD2, DIPK2A, CXCR2, TIAM2, G0S2, TREM1, IL1RN, ANTXR2, DDIT3, CSF3R, PILRB, MGAM, TGM3, UPB1, IL18RAP, ISG20, TG, ADCY4, PLEK, LIMK2, MUC5AC, RETN, CD300LF, JAML, PDE4B, ANKRD33B, DEFB4B, ADAM19, OXER1, CYRIA, CHST15, PGLYRP1, PLAUR, SLPI, IDO1, GPAT4, TRIM69
Column: 41598_2021_4137_MOESM8_ESM.xlsx-High_N_vsCON_DE_padj-Gene_name
Caption: Despite the high prevalence of MMEA in racehorses, that can be as high as **8**  Supplementary Information 8

Paper: PMC8748960
